Source: Rummagene, which extracts columns of genes from supplementary tables. Genes are given as human symbols even where the study used another organism, and not in the table's order.

Genes (6): ACTB, B2M, HPRT1, RPL32, TUBA4A, UBB
Column: 1472-6750-6-24.nxml--Normal_skin; 1472-6750-6-24.nxml--Equine_sarcoid; 1472-6750-6-24.nxml--Combination
Caption: and DNA sequences found in the NCBI database [26], were designed by the Primer **3**  Information on the primers used in this studyACTBB2MHPRT1UBBTUBA1RPL32GAPDH

Genes (8): ACTB, B2M, GAPDH, HPRT1, RPL32, TBP, TUBA4A, UBB
Column: 1472-6750-6-24.nxml--Symbol
Caption: and DNA sequences found in the NCBI database [26], were designed by the Primer **3**  Information on the primers used in this studyACTBB2MHPRT1UBBTUBA1RPL32GAPDH

Genes (7): ACTB, B2M, GAPDH, HPRT1, RPL32, TUBA4A, UBB
Column: 1472-6750-6-24.nxml--Gene
Caption: and DNA sequences found in the NCBI database [26], were designed by the Primer **3**  Information on the primers used in this studyACTBB2MHPRT1UBBTUBA1RPL32GAPDH

Paper: PMC1484482
